Paper: PMC2811736
Gene lists read by software from the paper's tables and supplementary files (Rummagene). Names were converted to human gene symbols, whatever the organism studied; row order is not kept.

Column: pone.0008884.s003.doc-0-Unnamed_1; pone.0008884.s006.doc-0-Unnamed_1
Caption: Table 4, respectively. Associations for the full set of SNPs examined are displayed in **Table S1**  SNPs and risk of ovarian cancer, OR (95% CI)(0.43 MB DOC)  Click here for additional data file
Genes (13): HTRA1, ZNF200, PTPRS, HEXIM1, ID4, CC2D1A, MSL1, SLC49A3, BTN3A3, RSL24D1, OSGIN2, SF3A3, PRPF31
